Gene lists read by software from the paper's tables and supplementary files (Rummagene). Names were converted to human gene symbols, whatever the organism studied; row order is not kept.

Genes (7): CDC45 CEP55 DDIAS EXO1 GAPDH KIF3B ODAM
Column: CAS-114-948-s010.xlsx-Table_S7-Table_S7_Sequences_of_primers_used_for_real-time_PCR
Caption: from Horizon Discovery (Lafayette, CO). The target sequences of siRNAs are shown in Table **S1**  Tables S1–S15  Click here for additional data file

Genes (115): ABHD4 ACOX1 ARHGDIB ARL6IP5 ARNT ATP6V0D1 ATP6V1D BAG4 BLOC1S2 BMAL2 BMF BNIP2 BRCA2 CAP2 CASP9 CD151 CD2AP CDC42EP1 CDC45 CDC7 CDK19 CENPU CEP55 CMIP COCH COMMD1 COQ10B CREB3L4 DAD1 DDIAS DHRS4 DICER1 DKK1 DPY19L3 ELK3 EXO1 EXOSC3 FADS1 FANCA FBXW5 FIBP FZD3 GABARAPL1 GPAA1 GTSE1 H1-4 H2AC13 H2AC17 H2AC21 H2AC6 H3C2 H4C11 H4C8 HASPIN HELLS HMGB2 HMGN2 IQGAP3 JADE3 JUND KIF3B KITLG KNSTRN KRT15 LONP1 MAD1L1 MAT2A MGAT2 MPC1 MREG MTHFD1L MUC13 MYBL2 NBPF1 NCR3LG1 NECTIN2 NEMP1 NSD3 ODAM OIP5 ORC6 PCMTD2 PHLDA1 PINK1 POLR3C PPP2R1B PTBP1 PYCR2 QPCTL RAB11FIP1 RAB5B RIOK3 RUMY4 SESN1 SGSM2 SLC11A2 SLC25A15 SLC25A30 SLC25A32 SLC40A1 SMC1A SMC4 SMIM15 SPOPL STC2 SYNGR2 TAF15 TCAIM VAMP8 WARS1 XPOT XRCC2 XTBD1 YARS1 YPEL3
Column: CAS-114-948-s010.xlsx-Table_S12-Table_S12_Commonly_up-_and_down-regulated_genes_by_kncodown_of_ODAM_in_HepG2_and_SNU-C4_cells
Caption: from Horizon Discovery (Lafayette, CO). The target sequences of siRNAs are shown in Table **S1**  Tables S1–S15  Click here for additional data file

Genes (26): BRCA2 CD2AP CDC45 CDC7 CDK19 CEP55 DDIAS EXO1 FANCA FBXW5 FZD3 GTSE1 HASPIN HELLS IQGAP3 JUND KIF3B KNSTRN MAD1L1 MYBL2 OIP5 ORC6 PHLDA1 SMC1A SMC4 XRCC2
Column: CAS-114-948-s010.xlsx-Table_S14-Table_S14_Altered_expression_of_genes_associated_with_cell_cycle_by_knock_down_of_ODAM
Caption: from Horizon Discovery (Lafayette, CO). The target sequences of siRNAs are shown in Table **S1**  Tables S1–S15  Click here for additional data file

Paper: PMC9986071
